Source: Rummagene, which extracts columns of genes from supplementary tables. Genes are given as human symbols even where the study used another organism, and not in the table's order.

Genes (9): POU5F1, KLF4, ZEB2, ZEB1, ZNF479, SOX2, GAPDH, NANOG, LIN28A
Column: cmar-10-5767.nxml--Name
Caption: Primer sequencesEpithelial markersE-CADHERINKR19Mesenchymal markersVIMENTINZEB1ZEB2Reprogramming markersOCT4NANOGSOX2KLF4LIN28Stem cell markersABC-B1HousekeepingGAPDH

Paper: PMC6248383
